Source: Rummagene, which extracts columns of genes from supplementary tables. Genes are given as human symbols even where the study used another organism, and not in the table's order.

Genes (4): CASR, PCSK5, PCSK7, VDR
Column: bjc2017242a.nxml--Unnamed_0
Caption: whether there was an overall gene-level association between VDR or CASR and CRC survival (**Table 2**)  Association between VDR and CASR genes and colorectal cancer overall and disease-free survival (n=531)VDRPC1PC2PC3PC4PC5PC6PC7PC8Global PbCASR

Paper: PMC5589991
